Paper: PMC8527850
Source: Rummagene, which extracts columns of genes from supplementary tables. Genes are given as human symbols even where the study used another organism, and not in the table's order.

Column: DataSheet_1.docx-3-CLEC4E
Caption: as replicated in the HLCS dataset with multiple test correction by the BFDP ( **Supplementary Table S3B**)  Click here for additional data file
Genes (5): BIRC3 ITGB2 IRAK2 APPL1 CLEC4E
